Gene lists read by software from the paper's tables and supplementary files (Rummagene). Names were converted to human gene symbols, whatever the organism studied; row order is not kept.

Genes (176): ABCA10, ABCA6, ABCA8, ACTL7B, ADAMTS17, ADAMTS18, ADAMTS8, ALCAM, ANAPC1, ARHGAP15, ARHGAP20, ARHGEF37, ARID5B, ATP1B1, ATXN1, BABAM2, BBS9, BCL2, BCL2L11, BGN, BICC1, BMP4, BRD3, CALD1, CAV2, CAVIN1, CCDC57, CCNL1, CCR9, CD34, CDO1, CELF2, CENPK, CEP164, CEP170, CERS3, CITED2, COL18A1, COL4A3, COL5A1, COL6A1, COL6A2, COL6A3, CREBRF, CSGALNACT2, CWC27, CYBRD1, DAB2, DGKG, DHX40, DLL1, DNAAF9, DPF3, DRP2, EDNRA, EIF3E, FAM53B, FBLN2, FBXO10, FGF1, FNDC3B, FOXA1, FOXO1, FOXP1, FSTL3, GALNT6, GATAD2B, GATD1, GLI3, GLIS3, GMDS, GOLGA6L4, GOLIM4, GPR158, HAGHL, HIP1, HMGB1, HSP90B1, IBTK, IQCH, JCAD, KAT8, KERA, KIF1C, KLHL8, LLGL1, LNX1, LONRF2, LTBP1, LYPLAL1, MAMDC2, MOCS2, MPDZ, MTERF4, MXRA7, MYOF, NFIB, NOTCH4, NPHP3, NR3C2, NTMT2, OTOP2, PBLD, PCED1B, PKD1, PKN2, PLCG1, PLEKHA1, PLEKHA7, PPM1A, PROX1, PRR19, PRRX1, PSMC3, PTBP1, PTGDS, PTGR3, PTPN13, RBMS3, REPS1, RFPL4B, RPRML, RPS6KA3, RTL1, RUNX2, SART1, SDC1, SEC24D, SEPTIN8, SEPTIN9, SFRP1, SGCA, SGCG, SIX5, SLC1A3, SLC23A2, SLC25A37, SLC31A1, SLC38A11, SLC4A1, SLC7A11, SMAD3, SMC5, SMIM14, SPRY2, SPRY4, STK35, STXBP6, SYT13, TBX2, TCF4, TCF7L1, TCF7L2, TFAP2B, TFAP4, TGFBI, THBS2, THBS4, TJP1, TMCO1, TMEM167A, TMEM212, TP53INP1, TRAM2, TSPAN14, TSPAN19, VAV2, VCAN, WNT10A, WWTR1, XYLB, ZBTB38, ZEB2, ZFP1, ZFP36L2, ZNF469
Column: supplementary_data_ddaa155.xlsx-Table_S1-Nearest_gene; supplementary_data_ddaa155.xlsx-Table_S5-Gene
Caption: Click here for additional data file

Genes (214): ABCA10, ABCA6, ABCA8, ABL1, ACTL7B, ADAMTS17, ADAMTS18, ADAMTS19, ADAMTS20, ADAMTS6, ADAMTS8, AFAP1, AFF3, AKAP6, ALCAM, ALDH3A1, ANAPC1, ANPEP, ARHGAP15, ARHGAP20, ARHGEF12, ARID5B, ATF7IP, ATP1B1, ATXN1, BABAM2, BBS9, BCAS3, BCKDK, BCL2, BCL2L11, BGN, BICC1, BMP4, BRD3, C4orf36, CAVIN1, CCDC80, CCNL1, CD34, CDO1, CELF2, CEP170, CERS3, CITED2, COL1A1, COL26A1, COL4A3, COL5A1, COL6A1, COL6A2, COL6A3, COL8A1, COL8A2, CPXM1, CSGALNACT2, CTU2, CYBRD1, DDR2, DIO2, DPF3, DRP2, EDNRA, EFEMP1, ERG, ETS2, EXOC3, EXOSC10, FAM241A, FAM53B, FBLN2, FBN1, FBN2, FER, FEZ2, FGF1, FNDC3B, FOXA1, FOXO1, FOXP1, FST, FSTL3, GALNT6, GAS7, GATAD2B, GJD3, GLI3, GLIS3, GLT8D2, GOLGA6L4, GOLIM4, GORAB, GPR158, HABP2, HAGHL, HIP1, HMGA2, HMGB1, IBTK, IGF1, IKZF2, INCA1, INVS, IPPK, IQCH, IQCN, KAT2B, KAZALD1, KDM2A, KERA, KLHL8, LCNL1, LNX1, LONRF2, LOX, LOXL2, LSP1, LTBP1, LYPLAL1, MAMDC2, MBTD1, MEGF8, MPDZ, MTMR10, MXRA7, MXRA8, MYOF, NDFIP2, NFIA, NPHP3, NR3C2, NTMT2, OTOP2, PCCB, PCED1B, PKN2, PLCG1, PLEKHA1, PPM1A, PRL, PROX1, PRRX1, PRTFDC1, PRTG, PRXL2A, PTGR3, PTPN13, PTRH2, RANBP3L, RAPSN, RBMS3, REPS1, RFPL4B, RHOA, RPRML, RPS6KA3, RSPO3, RTL1, SDC1, SEC24D, SEL1L, SEPTIN8, SEPTIN9, SERTAD2, SFRP1, SGCA, SGCG, SKI, SLC25A37, SLC31A1, SLC4A11, SLC7A11, SMAD3, SMC5, SMG6, SMIM14, SOX11, SOX4, SPP1, SPRY2, SPRY4, STK35, SYNJ2, SYT13, TALDO1, TANGO2, TBX2, TCF4, TCF7L2, TENT5A, TET1, TET2, TGFB2, THADA, THBS2, THBS4, TJP1, TMEM167A, TMEM212, TNS1, TP53INP1, TRAF3IP2, TRAM2, TSPAN10, TSPAN19, TXNL1, VCAN, WNT10A, WWTR1, XYLB, ZBTB38, ZEB2, ZNF354C, ZNF469
Column: supplementary_data_ddaa155.xlsx-Table_S2-Nearest_gene
Caption: Click here for additional data file

Genes (56): ADAMTS17, ADAMTS18, ATP1B1, ATXN1, BBS9, BCL2, BGN, BICC1, BMP4, CEP164, CERS3, CITED2, COL18A1, COL4A3, COL5A1, COL6A1, COL6A3, CWC27, EDNRA, FOXO1, FOXP1, GATAD2B, GLI3, GLIS3, HIP1, KERA, KIF1C, MOCS2, MPDZ, NPHP3, NR3C2, PKD1, PRRX1, REPS1, RPS6KA3, RUNX2, SEC24D, SEPTIN9, SGCA, SGCG, SIX5, SLC1A3, SLC4A1, SMAD3, SPRY2, SPRY4, TCF4, TCF7L2, TFAP2B, TGFBI, THBS2, TMCO1, VCAN, WNT10A, ZEB2, ZNF469
Column: supplementary_data_ddaa155.xlsx-Table_S3-Gene_Symbol
Caption: Click here for additional data file

Genes (72): ABL1, ADAMTS17, ADAMTS18, ATP1B1, ATXN1, BBS9, BCKDK, BCL2, BGN, BICC1, BMP4, CERS3, CERT1, CITED2, COL1A1, COL4A3, COL5A1, COL6A1, COL6A2, COL6A3, COL8A2, DDR2, EDNRA, EFEMP1, FBN1, FBN2, FOXO1, FOXP1, GATAD2B, GLI3, GLIS3, GORAB, HABP2, HIP1, HMGA2, IGF1, INVS, KERA, LOX, MEGF8, MPDZ, NFIA, NPHP3, NR3C2, PCCB, PRRX1, PTRH2, RAPSN, REPS1, RPS6KA3, SEC24D, SEPTIN9, SGCA, SGCG, SKI, SLC4A11, SMAD3, SOX11, SPRY2, SPRY4, TALDO1, TANGO2, TCF4, TCF7L2, TET2, TGFB2, THBS2, TRAF3IP2, VCAN, WNT10A, ZEB2, ZNF469
Column: supplementary_data_ddaa155.xlsx-Table_S4-Gene_Symbol
Caption: Click here for additional data file

Genes (214): ABCA10, ABCA6, ABCA8, ABL1, ACTL7B, ADAMTS17, ADAMTS18, ADAMTS19, ADAMTS20, ADAMTS6, ADAMTS8, AFAP1, AFF3, AKAP6, ALCAM, ALDH3A1, ANAPC1, ANPEP, ARHGAP15, ARHGAP20, ARHGEF12, ARID5B, ATF7IP, ATP1B1, ATXN1, BABAM2, BBS9, BCAS3, BCKDK, BCL2, BCL2L11, BGN, BICC1, BMP4, BRD3, C4orf36, CAVIN1, CCDC80, CCNL1, CD34, CDO1, CELF2, CEP170, CERS3, CITED2, COL1A1, COL26A1, COL4A3, COL5A1, COL6A1, COL6A2, COL6A3, COL8A1, COL8A2, CPXM1, CSGALNACT2, CTU2, CYBRD1, DDR2, DIO2, DPF3, DRP2, EDNRA, EFEMP1, ERG, ETS2, EXOC3, EXOSC10, FAM241A, FAM53B, FBLN2, FBN1, FBN2, FER, FEZ2, FGF1, FNDC3B, FOXA1, FOXO1, FOXP1, FST, FSTL3, GALNT6, GAS7, GATAD2B, GJD3, GLI3, GLIS3, GLT8D2, GOLGA6L4, GOLIM4, GORAB, GPR158, HABP2, HAGHL, HIP1, HMGA2, HMGB1, IBTK, IGF1, IKZF2, INCA1, INVS, IPPK, IQCH, IQCN, KAT2B, KAZALD1, KDM2A, KERA, KLHL8, LCN12, LNX1, LONRF2, LOX, LOXL2, LSP1, LTBP1, LYPLAL1, MAMDC2, MBTD1, MEGF8, MPDZ, MTMR10, MXRA7, MXRA8, MYOF, NDFIP2, NFIA, NPHP3, NR3C2, NTMT2, OTOP2, PCCB, PCED1B, PKN2, PLCG1, PLEKHA1, PPM1A, PRL, PROX1, PRRX1, PRTFDC1, PRTG, PRXL2A, PTGR3, PTPN13, PTRH2, RANBP3L, RAPSN, RBMS3, REPS1, RFPL4B, RHOA, RPRML, RPS6KA3, RSPO3, RTL1, SDC1, SEC24D, SEL1L, SEPTIN8, SEPTIN9, SERTAD2, SFRP1, SGCA, SGCG, SKI, SLC25A37, SLC31A1, SLC4A11, SLC7A11, SMAD3, SMC5, SMG6, SMIM14, SOX11, SOX4, SPP1, SPRY2, SPRY4, STK35, SYNJ2, SYT13, TALDO1, TANGO2, TBX2, TCF4, TCF7L2, TENT5A, TET1, TET2, TGFB2, THADA, THBS2, THBS4, TJP1, TMEM167A, TMEM212, TNS1, TP53INP1, TRAF3IP2, TRAM2, TSPAN10, TSPAN19, TXNL1, VCAN, WNT10A, WWTR1, XYLB, ZBTB38, ZEB2, ZNF354C, ZNF469
Column: supplementary_data_ddaa155.xlsx-Table_S6-Gene
Caption: Click here for additional data file

Genes (172): ABCA10, ABCA6, ABCA8, ACTL7B, ADAMTS17, ADAMTS18, ADAMTS8, ALCAM, ANAPC1, ARHGAP15, ARHGAP20, ARHGEF37, ARID5B, ATP1B1, ATXN1, BABAM2, BBS9, BCL2, BCL2L11, BICC1, BMP4, BRD3, CALD1, CAV2, CAVIN1, CCDC57, CCNL1, CCR9, CD34, CDO1, CELF2, CENPK, CEP164, CEP170, CERS3, CITED2, COL18A1, COL4A3, COL6A1, COL6A2, COL6A3, CREBRF, CSGALNACT2, CWC27, CYBRD1, DAB2, DGKG, DHX40, DLL1, DNAAF9, DPF3, EDNRA, EIF3E, FAM53B, FBLN2, FBXO10, FGF1, FNDC3B, FOXA1, FOXO1, FOXP1, FSTL3, GALNT6, GATAD2B, GATD1, GLI3, GLIS3, GMDS, GOLGA6L4, GOLIM4, GPR158, HAGHL, HIP1, HMGB1, HSP90B1, IBTK, IQCH, JCAD, KAT8, KERA, KIF1C, KLHL8, LLGL1, LNX1, LONRF2, LTBP1, LYPLAL1, MAMDC2, MOCS2, MPDZ, MTERF4, MXRA7, MYOF, NFIB, NOTCH4, NPHP3, NR3C2, NTMT2, OTOP2, PBLD, PCED1B, PKD1, PKN2, PLCG1, PLEKHA1, PLEKHA7, PPM1A, PROX1, PRR19, PRRX1, PSMC3, PTBP1, PTGDS, PTGR3, PTPN13, RBMS3, REPS1, RFPL4B, RPRML, RTL1, RUNX2, SART1, SDC1, SEC24D, SEPTIN8, SEPTIN9, SFRP1, SGCA, SGCG, SIX5, SLC1A3, SLC23A2, SLC25A37, SLC31A1, SLC38A11, SLC4A1, SLC7A11, SMAD3, SMC5, SMIM14, SPRY2, SPRY4, STK35, STXBP6, SYT13, TBX2, TCF4, TCF7L1, TCF7L2, TFAP2B, TFAP4, TGFBI, THBS2, THBS4, TJP1, TMCO1, TMEM167A, TMEM212, TP53INP1, TRAM2, TSPAN14, TSPAN19, VAV2, VCAN, WNT10A, WWTR1, XYLB, ZBTB38, ZEB2, ZFP1, ZFP36L2, ZNF469
Column: supplementary_data_ddaa155.xlsx-Table_S7-Unnamed_4
Caption: Click here for additional data file

Genes (209): ABCA10, ABCA6, ABCA8, ABL1, ACTL7B, ADAMTS17, ADAMTS18, ADAMTS19, ADAMTS20, ADAMTS6, ADAMTS8, AFAP1, AFF3, AKAP6, ALCAM, ALDH3A1, ANAPC1, ANPEP, ARHGAP15, ARHGAP20, ARHGEF12, ARID5B, ATF7IP, ATP1B1, ATXN1, BABAM2, BBS9, BCAS3, BCKDK, BCL2, BCL2L11, BICC1, BMP4, BRD3, CAVIN1, CCDC80, CCNL1, CD34, CDO1, CELF2, CEP170, CERS3, CITED2, COL1A1, COL26A1, COL4A3, COL5A1, COL6A1, COL6A2, COL6A3, COL8A1, COL8A2, CPXM1, CSGALNACT2, CTU2, CYBRD1, DDR2, DIO2, DPF3, EDNRA, EFEMP1, ERG, ETS2, EXOC3, FAM241A, FAM53B, FBLN2, FBN1, FBN2, FER, FEZ2, FGF1, FNDC3B, FOXA1, FOXO1, FOXP1, FST, FSTL3, GALNT6, GAS7, GATAD2B, GJD3, GLI3, GLIS3, GLT8D2, GOLGA6L4, GOLIM4, GORAB, GPR158, HABP2, HAGHL, HIP1, HMGA2, HMGB1, IBTK, IGF1, IKZF2, INCA1, INVS, IPPK, IQCH, IQCN, KAT2B, KAZALD1, KDM2A, KERA, KLHL8, LCN12, LNX1, LONRF2, LOX, LOXL2, LSP1, LTBP1, LYPLAL1, MAMDC2, MBTD1, MEGF8, MPDZ, MTMR10, MXRA7, MXRA8, MYOF, NDFIP2, NFIA, NPHP3, NR3C2, NTMT2, OTOP2, PCCB, PCED1B, PKN2, PLCG1, PLEKHA1, PPM1A, PRL, PROX1, PRRX1, PRTFDC1, PRTG, PRXL2A, PTGR3, PTPN13, PTRH2, RANBP3L, RAPSN, RBMS3, REPS1, RFPL4B, RHOA, RPRML, RSPO3, RTL1, SDC1, SEC24D, SEL1L, SEPTIN8, SEPTIN9, SERTAD2, SFRP1, SGCA, SGCG, SKI, SLC25A37, SLC31A1, SLC4A11, SLC7A11, SMAD3, SMC5, SMG6, SMIM14, SOX11, SOX4, SPP1, SPRY2, SPRY4, STK35, SYNJ2, SYT13, TALDO1, TANGO2, TBX2, TCF4, TCF7L2, TENT5A, TET1, TET2, TGFB2, THADA, THBS2, THBS4, TJP1, TMEM167A, TMEM212, TNS1, TP53INP1, TRAF3IP2, TRAM2, TSPAN10, TSPAN19, TXNL1, VCAN, WNT10A, WWTR1, XYLB, ZBTB38, ZEB2, ZNF354C, ZNF469
Column: supplementary_data_ddaa155.xlsx-Table_S8-Unnamed_4
Caption: Click here for additional data file

Genes (54): ALDH9A1, ALKBH5, ATP6V0E1, BECN1, BNIP1, BRD3, C4A, C4B, CAMTA2, CDC26, CDO1, CENPK, CEP170, CREB3L4, CYBRD1, DMPK, DNA2, DPF3, EEF1AKMT2, FAM53B, FNBP4, GOSR2, HAGHL, IQCH, KAT8, KYAT3, METTL26, MFF, MIPOL1, MXRA7, NAGLU, NPHP3, PBLD, PIDD1, PLCD4, PRSS53, RPS6KA3, RUFY2, SDCCAG8, SGCA, SHMT1, SLC25A16, SLC25A21, SLC39A13, SMIM14, STXBP6, SYMPK, TM4SF20, TMCO1, TRAPPC13, TUBG2, UGDH, VKORC1, ZFP1
Column: supplementary_data_ddaa155.xlsx-Table_S11-Gene
Caption: Click here for additional data file

Genes (63): AMT, APEH, BECN1, BRD3, C1QTNF4, CAMTA2, CDC26, CDO1, CENPP, CEP170, CREB3L4, CRIM1, CYBRD1, DAG1, DNA2, DPF3, DPP7, EEF1AKMT2, FAM53B, GAS7, GOSR2, GPX1, HAGHL, HMGA2, IL20RB, IP6K2, IQCH, IQCN, KAT8, KYAT3, METTL26, MFF, MIPOL1, MRPL20, MXRA7, NAGLU, NDUFAF6, NEK10, NME1, NME1-NME2, NPHP3, PIDD1, PLCD4, PRSS53, RAD9A, RBM6, RPS6KA3, RRP15, SDCCAG8, SGCA, SLC25A21, SLC4A11, SLC4A7, SLC9A3, SMG6, SMIM14, STK35, STX17, TM4SF20, TSPAN10, TUBG2, UGDH, VKORC1
Column: supplementary_data_ddaa155.xlsx-Table_S12-Gene
Caption: Click here for additional data file

Genes (73): ABCA9, ADAM15, ALDH9A1, AMT, ARHGEF28, ASAP3, ATP6V0E1, BRD3, C4B, CAMTA2, CDC26, CDO1, CEND1, CEP170, COL6A2, CREB3L4, CYBRD1, DNA2, DPF3, DPP7, EEF1AKMT2, FAM53B, FBLN7, GINM1, GOSR2, GP1BA, HAGHL, HLA-DMA, HLA-DMB, HMGA2, IQCH, ITGBL1, KAT8, KLHDC8B, KYAT3, LYPLAL1, MAMDC2, MIPOL1, MXRA7, MYOF, NAGLU, NPHP3, PBLD, PIAS1, PIDD1, PLAC9, PRDX2, PRXL2A, PTPMT1, RAD9A, RUFY2, SDCCAG8, SGCA, SKOR1, SLC25A15, SLC25A21, SLC39A13, SMAD5, SMC5, SMIM14, SP2, STK35, SUPT3H, SUSD2, SYMPK, TCEA3, TEX2, TREX1, TSPYL5, UTP15, ZFP1, ZFP30, ZNF469
Column: supplementary_data_ddaa155.xlsx-Table_S13-Gene
Caption: Click here for additional data file

Genes (91): ABCA9, ADARB1, AMT, ARHGEF28, ASAP3, BRD3, CAMTA2, CCDC116, CDC26, CDO1, CEND1, CENPK, CEP170, CHID1, COL6A2, CORO1C, CRACR2B, CREB3L4, CYBRD1, DNA2, DNAJC13, DPF3, DPP7, EEF1AKMT2, FAM53B, FBLN7, FER, GAS7, GORAB, GOSR2, GP1BA, GULP1, HAGHL, HINT1, HIP1, HMGA2, HSP90B1, INKA1, IQCH, KAT8, KIFAP3, KLHDC8B, KYAT3, LYPLAL1, MAMDC2, MAN1B1, MAST3, METRN, METTL23, MFF, MIPOL1, MPV17L2, MRPL20, MSL1, MXRA7, NAGLU, NDUFS3, NPHP3, OAF, PBLD, PIAS1, PIDD1, PPHLN1, PRRX1, PSMB3, RAD9A, RBL2, RPLP2, RUFY2, SDCCAG8, SGCA, SKOR1, SLC25A15, SLC25A21, SLC39A13, SLC4A7, SMC5, SMCO3, SMIM14, STK35, STX17, SUSD2, THBS4, TM4SF20, TNIK, TREX1, TRIT1, UTP15, ZCRB1, ZFP30, ZNF469
Column: supplementary_data_ddaa155.xlsx-Table_S14-Gene
Caption: Click here for additional data file

Paper: PMC7645703
